Paper: PMC8959887
Gene lists read by software from the paper's tables and supplementary files (Rummagene). Names were converted to human gene symbols, whatever the organism studied; row order is not kept.

Column: fgene-13-813285.nxml--Unnamed_0
Caption: From Figure 2A and **Table 1**  The mRNA levels of Sm proteins were significantly higher in lung cancer than in normal lung tissues (ONCOMINE)SNRPBSquamous cell lung carcinomaSNRPD1Small cell lung carcinomaLarge cell lung carcinomaSNRPD2SNRPD3SNRPELung carcinoidSNRPFSNRPG
Genes (7): SNRPB, SNRPD1, SNRPD2, SNRPD3, SNRPE, SNRPF, SNRPG
